Paper: PMC13745311
Source: Rummagene, which extracts columns of genes from supplementary tables. Genes are given as human symbols even where the study used another organism, and not in the table's order.

Column: ACEL-25-e70799-s002.xlsx-Sheet1-Unnamed_0
Genes (11): DLK1, CD34, CCR2, CCL2, TYRP1, MRC1, CDKN2A, PECAM1, PTPRC, DCT, CD86
